Paper: PMC5224827
Source: Rummagene, which extracts columns of genes from supplementary tables. Genes are given as human symbols even where the study used another organism, and not in the table's order.

Column: pone.0169714.s007.docx-0-Unnamed_0
Caption: showed similar positive frequencies in cells derived from healthy normal subjects and MMD patients (**S2 Table**)  The percentages of marker-positive cells in ECFCs and SPCs.(DOCX)  Click here for additional data file
Genes (5): CD34, PTPRC, PECAM1, KDR, CDH5
